Gene lists read by software from the paper's tables and supplementary files (Rummagene). Names were converted to human gene symbols, whatever the organism studied; row order is not kept.

Genes (10): HNRNPA2B1, HNRNPC, IGF2BP2, IGF2BP3, RBM15, RBMX, VIRMA, YTHDF1, YTHDF3, ZC3H13
Column: Table1.XLSX-DE_m6A_genes_TCGA-id; Table1.XLSX-DE_m6A_genes_TCGA-gene; Table1.XLSX-DE_m6A_genes_CPTAC-gene; Table1.XLSX-m6A-related_lncRNAs-m6a
Caption: Click here for additional data file

Paper: PMC8484874
